Paper: PMC4974698
Source: Rummagene, which extracts columns of genes from supplementary tables. Genes are given as human symbols even where the study used another organism, and not in the table's order.

Column: 13567_2016_363_MOESM2_ESM.xlsx-TableS1v1_ord_form-Unnamed_0
Genes (155): ACKR4, ADAR, ANGPT1, ANGPTL1, ANKFN1, ARHGAP8, ASPA, ASS1, ATP8A1, B2M, B3GNT7, B4GALNT4, BATF3, BCAP29, BCO1, BFAR, C1S, CALCOCO2, CAMKK2, CAPN13, CASP7, CD274, CDCA7, CMPK2, CMTM6, CMTR1, CNP, CTSS, DDX27, DDX60, DHX58, DNAJC13, DRAM1, DTX3L, EFHD1, EIF2AK2, EIF4E3, EPB41L3, EPSTI1, ERAP1, ETV7, FAM149A, FANCA, FMR1, FNDC3A, FOXG1, GCH1, GFPT2, GGT5, GKAP1, GPR137B, HELB, HELZ2, IFI27L2, IFI35, IFIH1, IFITM5, IQCK, IRF1, IRF8, ISLR2, ITPKA, JPH1, KAT2A, KIF5C, KLHL10, LIPA, LRP3, LRRC15, LY6E, LY75, LY96, LYG2, MAN2A1, MITD1, MLH1, MOV10, MXI1, MYD88, NAAA, NAMPT, NBN, NCOA7, NKTR, NLRC5, NMI, NT5C3B, OGFR, OLFML1, OSBPL1A, OTUD4, P2RX7, PARP12, PARP9, PATL2, PDCD1LG2, PFKP, PHF11, PIGA, PLA2G6, PLAC8, PPM1J, PRMT8, PTGES, PXK, PYURF, RASSF5, RFC1, RFFL, RHOC, RNF19B, RNF213, RP9, RPA3, RSAD2, SAMHD1, SLBP, SLC2A6, SLC35F1, SMC6, SMCHD1, SNX10, SOCS1, SPOCK1, STAT1, STEAP3, STING1, STOML1, TAP1, TAP2, TAPBP, TAPBPL, TGM2, TJP2, TLR3, TMEM140, TMEM168, TMEM52, TNFRSF18, TNFRSF4, TOR1AIP2, TOR4A, TRAFD1, TRANK1, TRIM25, TTC3, TUT4, UBE2L6, USP25, VAT1, VCAM1, WDFY2, ZC3HAV1, ZDHHC4, ZNFX1

Column: 13567_2016_363_MOESM2_ESM.xlsx-TableS1v1_ord_form-Affymetrix_3_microarray_L2
Genes (111): ADAR, ANGPT1, ANGPTL1, ANKFN1, ATP8A1, B2M, B3GNT7, BATF3, BCAP29, BCO1, BFAR, CALCOCO2, CAMKK2, CASP7, CD274, CMPK2, CMTR1, CNP, CTSS, DDX27, DRAM1, DTX3L, EFHD1, EIF2AK2, EPB41L3, EPSTI1, ERAP1, ETV7, FAM149A, FANCA, FMR1, GCH1, GFPT2, GGT5, GPR137B, IFI27L2, IFI35, IFIH1, IFIT5, IQCK, IRF1, IRF7, IRF8, JPH1, KAT2A, KIF5C, LY6E, LY75, LYG2, MITD1, MLH1, MOV10, MX1, MXI1, MYD88, NBN, NCOA7, NKTR, NMI, NT5C3B, OASL, OGFR, OLFML1, OSBPL1A, OTUD4, PARP12, PARP14, PARP9, PHF11, PIGA, PLA2G6, PML, PPM1J, PRMT8, PXK, PYURF, RASSF5, RFC1, RFFL, RNF19B, RPA3, RSAD2, SAMD9L, SAMHD1, SLBP, SLC35F1, SMC6, SMCHD1, SNX10, SOCS1, SPOCK1, STAT1, STOML1, TAP1, TAP2, TGM2, TJP2, TLR3, TMEM168, TOR4A, TRAF5, TRAFD1, TRANK1, TRIM25, TTC3, TUT4, USP18, USP25, VAT1, ZC3HAV1, ZNFX1

Column: 13567_2016_363_MOESM2_ESM.xlsx-TableS1v1_ord_form-Affymetrix_ST_microarray_L3
Genes (108): ADAR, ANGPT1, ANGPTL1, ARHGAP8, ARHGEF18, ASPA, ASS1, ATP8A1, B2M, BATF3, BCO1, BFAR, CALCOCO2, CAMKK2, CAPN13, CASP7, CD274, CMPK2, CMTM6, CMTR1, CTSS, DHX58, DRAM1, DTX3L, EIF2AK2, EIF4E3, EPB41L3, EPSTI1, ERAP1, FAM149A, FOXG1, GBP7, GGT5, HELB, HELZ2, IFI27L2, IFI35, IFIH1, IFIT5, IRF1, IRF7, IRF8, ISLR2, ITPKA, KLHL10, LRP3, LY75, LY96, LYG2, MITD1, MOV10, MX1, MXI1, NAAA, NBN, NLRC5, NMI, NT5C3B, OASL, OGFR, OLFML1, OTUD4, P2RX7, PARP12, PARP14, PARP9, PDCD1LG2, PHF11, PIGA, PIGY, PLA2G6, PLAC8, PML, PRMT8, PTGES, PXK, RNF213, RP9, RSAD2, SAMD9L, SAMHD1, SLBP, SLC2A6, SMC6, SMCHD1, SNX10, SOCS1, STAT1, STEAP3, STING1, STOML1, TAPBPL, TJP2, TLR3, TMEM140, TMEM168, TMEM52, TNFRSF18, TNFRSF4, TRAF5, TRAFD1, TRANK1, TRIM25, USP18, VCAM1, ZC3HAV1, ZDHHC4, ZNFX1

Column: 13567_2016_363_MOESM2_ESM.xlsx-TableS1v1_ord_form-Unnamed_26
Genes (165): ACKR4, ADAR, ANGPT1, ANGPTL1, ANKFN1, ARHGAP8, ASPA, ASS1, ATP8A1, AZIN2, B2M, B3GNT7, B4GALNT4, BATF3, BCAP29, BCO1, BFAR, C19orf12, C1QTNF1, C1S, CALCOCO2, CAMKK2, CAPN13, CASP7, CD274, CDCA7, CMPK2, CMTM6, CMTR1, CNP, CTSS, DDX27, DDX60, DHX58, DNAJC13, DRAM1, DTX3L, EFHD1, EIF2AK2, EIF4E3, EPB41L3, EPSTI1, ERAP1, ETV7, FAM149A, FANCA, FMR1, FNDC3A, GBP7, GCH1, GGT5, HELB, HELZ2, HERC5, IFI35, IFIH1, IFIT5, IFITM3, IFITM5, IQCK, IRF1, IRF3, IRF8, JPH1, KAT2A, KIF5C, KLHL10, LIPA, LRP3, LRRC15, LY6E, LY75, LY96, LYG2, MAN2A1, MITD1, MLH1, MOV10, MX1, MXI1, MYD88, NAAA, NAMPT, NBN, NCOA7, NKTR, NLRC5, NMI, NT5C3B, NUGGC, OASL, OGFR, OLFML1, OSBPL1A, OTUD4, P2RX7, PARP12, PARP14, PARP9, PATL2, PDCD1LG2, PFKP, PHF11, PIGA, PLA2G6, PLAC8, PML, PPM1J, PRMT8, PTGES, PXK, PYURF, RASSF5, RFC1, RFFL, RHOC, RNF19B, RNF213, RP9, RPA3, RSAD2, SAMD9L, SAMHD1, SLBP, SLC2A6, SLC35F1, SMC6, SMCHD1, SNX10, SOCS1, SPOCK1, STAT1, STEAP3, STIMATE, STING1, STOML1, TAP1, TAP2, TAPBP, TAPBPL, TGM2, TJP2, TLR3, TMEM140, TMEM168, TMEM52, TNFRSF18, TNFRSF4, TOR1AIP2, TOR4A, TRAF5, TRAFD1, TRANK1, TRIM25, TTC3, TUT4, UBE2L6, USP18, USP25, VAT1, VCAM1, WDFY2, ZC3HAV1, ZDHHC4, ZNFX1

Column: 13567_2016_363_MOESM2_ESM.xlsx-TableS1v1_ord_form-Unnamed_28
Genes (171): ACKR4, ADAR, ANGPT1, ANGPTL1, ANKFN1, ARHGAP8, ASPA, ASS1, ATP8A1, AZIN2, B2M, B3GNT7, B4GALNT4, BATF3, BCAP29, BCO1, BFAR, C19orf12, C1QTNF1, C1S, CALCOCO2, CAMKK2, CAPN13, CASP7, CD274, CDCA7, CMPK2, CMTM6, CMTR1, CNP, CTSS, DDX27, DDX60, DHX58, DNAJC13, DRAM1, DTX3L, EFHD1, EIF2AK2, EIF4E3, EPB41L3, EPSTI1, ERAP1, ETV7, FAM149A, FANCA, FMR1, FNDC3A, GBP7, GCH1, GFPT2, GGT5, GKAP1, GPR137B, HELB, HELZ2, HERC5, IFI27L2, IFI35, IFIH1, IFIT5, IFITM3, IFITM5, IQCK, IRF1, IRF3, IRF8, ISLR2, ITPKA, JPH1, KAT2A, KIF5C, KLHL10, LIPA, LRP3, LRRC15, LY6E, LY75, LY96, LYG2, MAN2A1, MITD1, MLH1, MOV10, MX1, MXI1, MYD88, NAAA, NAMPT, NBN, NCOA7, NKTR, NLRC5, NMI, NT5C3B, NUGGC, OASL, OGFR, OLFML1, OSBPL1A, OTUD4, P2RX7, PARP12, PARP14, PARP9, PATL2, PDCD1LG2, PFKP, PHF11, PIGA, PLA2G6, PLAC8, PML, PPM1J, PRMT8, PTGES, PXK, PYURF, RASSF5, RFC1, RFFL, RHOC, RNF19B, RNF213, RP9, RPA3, RSAD2, SAMD9L, SAMHD1, SLBP, SLC2A6, SLC35F1, SMC6, SMCHD1, SNX10, SOCS1, SPOCK1, STAT1, STEAP3, STIMATE, STING1, STOML1, TAP1, TAP2, TAPBP, TAPBPL, TGM2, TJP2, TLR3, TMEM140, TMEM168, TMEM52, TNFRSF18, TNFRSF4, TOR1AIP2, TOR4A, TRAF5, TRAFD1, TRANK1, TRIM25, TTC3, TUT4, UBE2L6, USP18, USP25, VAT1, VCAM1, WDFY2, ZC3HAV1, ZDHHC4, ZNFX1

Column: 13567_2016_Article_363.nxml--Gene
Caption: Of the **3**  ChISGs identified by RNA-seq using Baggerly’s test but not Kal’s test using standard criteria (FC > 3 or FDR < 0.01)FAM26FTHEMIS2ENSGALG00000026152ENSGALG00000005148ENSGALG00000003110IL4I1C1orf168SPIRE2HRH1AZIN2ENSGALG00000029181ENSGALG00000001629B3GNT4GDPD4ATP6V1G3DUSP15IKBKEANGPTL7ARHGEF28KCNJ5CHRDENSGALG00000002823ENSGALG00000004772ENSGALG00000006325ENSGALG00000027955FUT10TOR4AC1QTNF1CYBRD1ENSGALG00000000819ENSGALG00000020899ISLRJAM2KIAA0226MALLMAOARBM43
Genes (10): DHX58, GAPDH, IFIT5, IL15, IRF8, MX1, RSAD2, SOCS1, TRIM25, ZC3HAV1

Column: 13567_2016_Article_363.nxml--Feature_ID
Genes (26): ANGPTL7, ARHGEF28, ATP6V1G3, AZIN2, B3GNT4, C1QTNF1, CALHM6, CHRD, CYBRD1, DUSP15, FYB2, GDPD4, HRH1, IKBKE, IL4I1, ISLR, JAM2, KCNJ5, MALL, MAOA, POFUT3, RBM43, RUBCN, SPIRE2, THEMIS2, TOR4A

Column: 13567_2016_363_MOESM1_ESM.doc-0-Gene_ID1
Genes (154): ACKR4, ADAR, ANGPT1, ANGPTL1, ANKFN1, ARHGAP8, ASPA, ASS1, ATP8A1, B2M, B3GNT7, B4GALNT4, BATF3, BCAP29, BCO1, BFAR, C1S, CALCOCO2, CAMKK2, CAPN13, CASP7, CD274, CDCA7, CMPK2, CMTM6, CMTR1, CNP, CTSS, DDX27, DDX60, DHX58, DNAJC13, DRAM1, DTX3L, EFHD1, EIF2AK2, EIF4E3, EPB41L3, EPSTI1, ERAP1, ETV7, FAM149A, FANCA, FMR1, FNDC3A, FOXG1, GCH1, GFPT2, GGT5, GKAP1, GPR137B, HELB, HELZ2, IFI27L2, IFI35, IFIH1, IFITM5, IQCK, IRF1, IRF8, ISLR2, ITPKA, JPH1, KAT2A, KIF5C, KLHL10, LIPA, LRP3, LRRC15, LY6E, LY75, LY96, LYG2, MAN2A1, MITD1, MLH1, MOV10, MX1, MXI1, MYD88, NAAA, NAMPT, NBN, NCOA7, NKTR, NLRC5, NMI, NT5C3B, OGFR, OLFML1, OSBPL1A, OTUD4, P2RX7, PARP12, PARP9, PATL2, PFKP, PHF11, PIGA, PLA2G6, PLAC8, PPM1J, PRMT8, PTGES, PXK, PYURF, RASSF5, RFC1, RFFL, RHOC, RNF19B, RNF213, RP9, RPA3, RSAD2, SAMHD1, SLBP, SLC2A6, SLC35F1, SMC6, SMCHD1, SNX10, SOCS1, SPOCK1, STAT1, STEAP3, STING1, STOML1, TAP1, TAP2, TAPBP, TAPBPL, TGM2, TJP2, TLR3, TMEM168, TMEM52, TNFRSF18, TNFRSF4, TOR1AIP2, TOR4A, TRAFD1, TRANK1, TRIM25, TTC3, TUT4, UBE2L6, USP25, VAT1, VCAM1, WDFY2, ZC3HAV1, ZDHHC4, ZNFX1
